Paper: PMC9195362
Gene lists read by software from the paper's tables and supplementary files (Rummagene). Names were converted to human gene symbols, whatever the organism studied; row order is not kept.

Column: 13075_2022_2825_MOESM13_ESM.xlsx-Table_S7-Unnamed_1
Caption: and “trans” analyses are shown in Additional file 12: Table S8 and Additional file **13**  Additional file 13: Table S9. The predicted trans-associated genes of the SLE-dysregulated lncRNAs
Genes (1364): RBM43, ZNG1E, GBP4, DPH6, MEMO1, CLEC16A, CHEK2, NIT2, TNS1, SELENOW, PIK3IP1, LRAT, DDHD2, PPARD, ARSG, IFT20, HAT1, WHAMM, SHOX, AMER2, MORN3, SLC27A5, TMEM213, POLR2F, PDIA5, PNPT1, OR5H14, ZC3H7B, DFFA, FOSB, OR10H1, KCNJ11, PHC3, INSYN1, POU6F2, USP54, SGSM1, INTU, SIK2, PSMD9, TMEM41B, WDPCP, MGAT4C, PSMC6, AP1S3, CFLAR, OTUD3, FRMPD1, NR5A2, ST3GAL2, NEGR1, NUP62, NWD1, MPP4, NPHS1, PCDH11X, CINP, AK9, RBM28, S1PR2, DPF2, TBCK, MOGAT3, SDCCAG8, SYCP1, SNX29, EXOSC2, NOA1, CHST6, LMNTD1, RDH5, COX18, RPS27L, NXN, PLXNA3, TRMT9B, LRRN4CL, CORIN, CCDC32, GABRD, ELAVL1, MRPS5, LRPAP1, COLEC12, MAP2K2, NAIF1, TRIM72, ZNF543, OR7A17, CYB5A, XKR9, PCYOX1, RHOF, MLXIPL, SLC4A8, RICTOR, PPP2R3B, YES1, CAMKK1, ACSL6, LMOD3, NTRK3, MTO1, DSG2, RPS6KA3, NMT2, LYRM4, ENTREP3, H2AC11, P2RX4, FBXO11, AP2A1, CNTLN, IHO1, APLP2, IRF1, NAPB, NUP93, CLN6, GNA11, EREG, ETFB, SYN3, B3GALT1, DCTN4, CACNB4, SLC50A1, WNK4, HEXA, SKP1, HERPUD1, ANKRD62, WTIP, GREB1, POC1B-GALNT4, L1TD1, ATP6V0A2, DNAJC14, SCUBE1, GMEB1, SHPK, DBT, RBMS3, XPNPEP3, PAPLN, INPP5B, INAVA, TIMM10B, INTS6, CYB5R4, ITPK1, IFT54, CHCHD5, VPS37B, SLC28A2, SERF1A, SLC26A4, SV2B, AKT2, SH3TC2, TSLIG3C, ZSWIM4, CLTA, UBXN2A, SCLY, ZMAT5, MOCOS, ARSD, ARHGEF12, ADPRHL1, NHLRC2, ATM, TMEM231, ADCY6, CWC25, ISY1, PLK3, MRPS33, CCDC30, MFN1, EIF3G, NSUN3, PIGT, ENTPD4, ZPR1, SRD5A3, BCL7A, RBM23, IL17RD, EXPH5, FBXL18, PIGS, TTPAL, ERBB2, ITPRIPL2, RUBCN, ZNF660, ZC3H6, COQ6, DAB2, AARSD1, ABHD18, FLT3LG, GFM1, U2AF1L4, RNF215, THAP5, PIN1, SLC12A8, ATP8B3, FAM114A1, SLC22A5, DNAAF10, NATD1, OR10H5, FBXW4, KPNA5, VSTM4, TTC3, FAM131A, GCLC, PIDD1, GNE, KCNG4, OR4D9, PIK3R3, MRPS21, YME1L1, CEP135, FBLIM1, ATP10B, RRP1, CNOT4, FAM47E, RASGEF1B, ZNF791, FAM124B, BAZ2B, DHRS7B, UNC13C, DUOX2, ZNF490, SMIM14, SPRED1, AP5S1, MTFR1L, DMWD, ATP6V1D, PAPOLA, VRK3, KCTD20, DNAJC5B, TBC1D15, TNFRSF13C, HERC4, NETO2, KANK2, DTD2, SPAG7, ARHGAP26, DGKH, CEP68, ELMOD1, SDHC, METTL22, ZNF207, HTN1, ZNF713, TMEM41A, CEP126, MTMR9, ACAP2, TMT1A, TMEM167B, SEC22C, SGTB, TSPAN10, BLOC1S6, WDR45, HSBP1, PRR19, RPL26, MEFV, COL28A1, TADA2B, NAA25, CD82, PHLDB1, FHL2, MRPL44, ZNF430, EPN1, IQANK1, RAPGEF6, WASHC4, APOL1, ANKRD9, TTL, PEX5L, SQSTM1, PDP2, ATP1B4, TBXA2R, WBP2NL, TMED3, NKAPD1, TAF8, SPATS2L, CHAF1B, LRRC57, KLHL24, SYTL2, OR10G4, ZNF566, TNFRSF9, SYAP1, MNT, FRMD4B, SCRN3, GPR157, ATP9B, CARD8, NEK9, FCRL2, EML1, ABCC10, ZNF587, ATCAY, LBHD1, OSGEP, ECHDC2, DISP2, TRAF3IP2, GTF2IRD2, TSNAX, XIAP, LIX1L, ZDHHC24, MRPS18C, CA6, ZYG11A, MPDU1, NTPCR, ESCO2, P3H1, CDH7, SSBP2, AK3, GMPS, WBP2, PTPN11, AARD, LAMA1, MICOS13, SLC25A16, POGLUT3, WDR59, UVRAG, ABI2, KAT7, MAS1, TRAPPC2, OR1I1, NRDE2, SUDS3, SLC35F5, SUCLG1, EBF2, LRG1, CYB5R5, RND1, PTPN2, WDR3, ABL2, FGF13, RNF220, DHODH, PPIB, CYSLTR1, ZNF766, PROCR, GPN2, CNKSR3, PDE7B, LRCH4, LRRIQ1, ZC3H8, DDX25, OR56A4, TMEM45A, GSG1, SLC30A2, SNAP29, CEP112, NUP42, CAPS, ZFP82, SIN3B, C12orf60, PMPCA, ZNF605, DGKB, RPL7L1, WDR41, KCNK6, OR1A1, GNL2, DSEL, MTG2, PCLAF, BCO2, LRRC49, ZNF283, IREB2, DAGLB, ANKLE2, ZNF260, TBCCD1, RAD9A, C15orf40, SPTB, HM13, IGFBP2, ULK4, MLXIP, SULT1B1, PRXL2C, SUGP2, PITPNM1, ZKSCAN1, NPLOC4, SCD5, PLAC8, RO60, CCBE1, MANSC1, COG8, ZSCAN22, GALNT4, MRNIP, TBC1D32, CASR, ZNF814, SYNRG, SLC35D4, TMEM127, NT5DC3, ANKRD16, CFAP54, PHETA1, LUC7L, AP5B1, ELMO1, DIS3L, CYBC1, SRD5A1, SHFL, FBXL20, SLC16A10, DR1, GATAD1, GATD1, SAMHD1, METTL2B, DHX30, GPALPP1, CCDC192, OPHN1, SNX5, KYNU, IGSF1, COL8A1, SLC30A8, SMYD4, LETMD1, IYD, NACA, CDK4, PCDH11Y, PIGX, ATP5F1A, POLR1G, FOXO3, NAV1, PLEKHG2, LYZ, CHRM3, EHMT1, FBXO22, MARVELD3, GGT5, TMEM120B, APOBEC3A, MORC4, CD109, SMU1, MLKL, PIGR, USP22, PGBD4, OR6Y1, PGAP1, TCF25, RAB3B, RAB21, SSU72, ZNF483, STX16, LYRM7, N4BP2L2, ZNF431, THOC2, MKNK1, LDLR, MGST1, PRKN, NANOG, EMC3, PDE4C, RABGAP1L, PPARA, ABCB5, DNM2, TMEM266, NEDD8, ZNF426, KIN, PSMB2, RNF41, FAM221A, GSTM3, MAPKAPK5, DDX27, SSR3, PCDHB11, LRWD1, METTL21A, TM7SF3, ZBTB8A, PCSK7, CTSC, SLC35F1, KLRD1, OR6C75, CLSPN, CFAP263, DIABLO, FRRS1, NCAPH2, SLC35E3, TRIP11, STK11, TAPBP, GLIPR1L2, SLC25A3, TMEM168, RRP7A, INMT, IFT22, PLEKHA1, KREMEN1, SMIM12, DCBLD1, USP8, SNUPN, UGT8, OR2G6, AKR1A1, NNT, MX2, OR2AT4, EVL, TRIM16, GINM1, STEAP2, CCR6, MTPAP, ICA1L, RFFL, GLTP, SEMA3E, NOL9, ZNF562, SLC16A4, FAAP20, NPEPPS, SPG11, BIRC5, HPCAL1, NDUFS1, RIMS1, OR8D4, PCDHA4, ABCF1, GFOD2, RABEPK, WDR13, DBP, BMPR1A, SFI1, DOCK7, GABRG2, FERRY3, SLC14A2, ST3GAL1, NRXN3, LRRC74B, MAP3K20, NIBAN3, FRK, ACSF3, KNTC1, ZSCAN29, CORO2A, TMEM212, AGO3, SBF2, RHEX, HAGH, MAVS, ITGB8, APBA2, FBXO48, TRAPPC5, TDRD12, ZBTB25, ZNF101, BCL2L15, BRD7, SHISA9, TNFRSF10B, GMPPB, MIPOL1, PRR13, NFASC, NMNAT1, FBXO45, NUP43, YIPF4, FOCAD, CACNA1A, HAUS2, TLR10, RBSN, CRX, IFT38, SVOP, RFT1, SLC3A1, HAMP, UBL5, SNX19, SHROOM1, C4orf36, HAP1, TNFAIP8, ANKS3, CFAP68, VPS53, RGMA, ZC3H14, ADAR, CHST12, ASPA, CNDP2, HES2, CD226, H2BC26, FAM161A, CTRC, DDX6, L3MBTL1, POMGNT1, OR2T33, STARD7, SFT2D2, HFE, TMEM106A, MPV17L, SYNE2, KLHL33, OR2L2, DDX18, MDM2, LPP, PLLP, KCNE4, ARPIN, RGS9, PKD2L2, ZNF124, DNAJC24, C17orf113, IFNLR1, TOX4, ZMAT3, ZNF385D, PDE8B, PPM1B, FADS1, ZNF8, ZNF850, LIG3, BROX, MROH1, TBC1D20, CA5A, HSPA4L, WDR12, DENND4A, ZNF445, UBE2G2, EIF3L, FN1, HAUS3, ZNF793, SERF1B, WDR31, STEEP1, PARK7, RPS6KA5, TYRO3, TGOLN2, AP1M1, PDE4DIP, SBNO1, WDR97, PRRT3, WDFY2, SS18, COX5B, SMG1, CCDC157, ABCA9, FNDC3B, PDE6A, AP3S2, CHST5, ANXA11, EIF1AD, CCDC180, ASB11, GNAI3, MAGIX, PDHB, MAGT1, VWA5B1, SERAC1, CEBPZOS, NABP1, SLC35E1, RAB27A, SLC9A4, GFPT1, ACTR3B, RNFT2, CLCC1, PRSS27, OR7C1, SLC7A14, DESI1, L2HGDH, SMAD2, SULT2A1, EML6, PPIL3, RPAP2, CHP1, KIAA1614, ZNF829, CCNDBP1, TGFBRAP1, UEVLD, CLPP, CDKL5, CFI, TEX2, FAM241A, FARP1, TNK2, ZNG1C, FERMT2, RUNDC1, SAR1A, DNTTIP2, NCBP3, MTAP, LRRC28, RALBP1, FZD3, ZNF844, PSPH, RAD51D, WDR72, ZNF835, GNGT1, MSH5, LTBR, HELB, JKAMP, PAAF1, MAGED1, LPIN1, MCF2L2, PRKAR2A, ZFYVE26, COMMD4, CTCFL, C1orf210, MDM4, PARD6G, NSRP1, OR10K1, PHACTR4, STK31, ARPIN-AP3S2, PHAX, GTF2H2, PRKD3, GARIN1A, ZNF493, LRRC58, INPP4B, ZNF91, PLPP2, PHYHD1, MTFMT, CCT6B, CDH8, ZSWIM1, TIAL1, ATP1A3, ZBTB37, ARPC5, PPARGC1B, CIART, KLC1, SLC35G2, TRPV1, MTCL2, DGKD, TOGARAM2, MARK3, ITGB3BP, OPRD1, LAIR1, MSL1, C9orf78, SH2D3A, DRAXIN, RAB40B, TRIM22, TMEM106B, ZNHIT1, MSRB3, RPAIN, RILPL2, OR10A2, CACNB2, GPR137C, DTX3L, COX6B2, FBXO27, PLEKHA5, NEU1, EYS, GOLGA6L6, ZNF526, MXRA7, NR4A1, COX7B, MRPL3, CNTNAP3, ZNF813, IQCN, PTK2, BCL2L14, TTLL9, HIVEP1, ARPP19, SPIN3, TANGO2, ATG2A, SCN1B, NEO1, NCKAP5L, QPCTL, STK10, FUT1, NTAN1, ZNF568, RNF207, PRLHR, MED22, CA5B, FADS6, FAM110D, SIGLEC8, IFT56, ZZEF1, WDR83OS, RIPPLY3, SIDT2, MIEF2, CNTNAP3B, REPS2, TTF2, RPL14, STMP1, GIGYF2, GGA2, NFATC2IP, TMEM130, MZT2A, BTBD19, LY6G5C, FUT8, TCAF2, ACTN1, RBMS2, PINLYP, PIGN, TRUB2, CLIP1, PPIL6, HOOK3, ZC3H11D, MS4A2, TRPM7, GPSM2, SMG9, DNAJC7, C6orf132, NOPCHAP1, WFDC1, FRYL, USP49, TINCR, PRPF3, ANKRD12, SLC25A45, GINS4, STK4, TCTN2, TBC1D5, DCTN5, ZNF669, GTPBP3, LIMD1, TTC19, CAMK1D, MOCS3, FAM53C, CASP8, UTP11, AAK1, PNMA8C, STEAP4, DZANK1, EMC4, FHIT, FEZ1, GPR82, SLC12A9, FEM1A, USP14, CYB561A3, CPT1A, GFOD1, NOP53, ING5, ARHGEF4, CDT1, EHD2, PEX13, TM2D1, PLEKHM3, CMC2, SMIM8, MAN2B2, KIF1B, GOLGA6L22, PPM1K, DPPA4, PIF1, PATJ, HINFP, KDM2A, RPS20, PTPRF, MAP3K9, ADGRD2, DIS3, SSR1, ATXN3, GALNT13, NAALADL2, TRIM24, GDPGP1, ING1, UBR4, RPS7, SERPINB9, GTF2A2, CBX5, PSME3, CCDC122, KANSL3, SPPL2A, SEC14L1, SMAGP, H6PD, PPIP5K2, CCDC125, TSPAN14, F2R, TERF2, ATF6, GTPBP4, MIGA1, RUNX1, OR2A5, CEP41, YIPF6, SUMO2, STAC2, IL12RB1, EIF4E, LSM8, SLC25A33, ATF6B, ERP29, ARHGAP25, MSI2, POU5F1, ZNF708, LRRC27, PRR3, TRIM73, UQCC3, SLC43A2, ZNF724, CHFR, CFAP74, TUFT1, GGPS1, ORAI2, DDX10, RAB4B, ORC4, ANKRD30B, LARGE1, TRAPPC4, SPIRE2, TXNL4A, DACT3, NF1, SERPINE2, C1orf174, TSPAN31, NUDT19, PCDHGA5, PARP15, PPHLN1, OTUB1, PPM1F, TCF23, TAOK1, OR14J1, GRK3, ACBD7, PLEKHH2, SPC25, CTSB, NME6, C2CD3, OLFML2A, FOXK1, MAP4K2, QTMAN, PAK4, PGF, FITM2, COQ4, SULT1A1, GALNT15, LITAFD, CLN5, ENAH, TMEM181, PRXL2A, ZBTB8B, PCSK2, GABPB2, RWDD1, TRIM65, PIK3C2A, XKR4, CDC14B, LILRB3, ZNF70, TMED4, ZNFX1, ALDH2, TMEM138, PPP1R2, WDR55, CLCN2, RAB5B, ME2, TBC1D24, OAZ2, PARVB, UBR5, SEC23A, SEC11A, EIF4A3, LY6G5B, SAMD8, ZMYM2, ZNF558, ZNF765, TIPE1, UBE4B, HARS1, SYNPO2, SLC33A1, TCEANC2, WDR62, VENTX, CCR4, SEMA6B, AKR1B1, ADAMTS4, FBXL2, IKZF3, PDXK, METTL17, IQCE, RNF115, GAK, IRS2, CCL5, NOTCH4, HYCC2, DDX19A, CHRNB1, ABR, ELMOD3, TATDN1, RASL10B, KANTR, SPNS1, CEP104, FGF22, GGNBP2, ZNF556, SOCS7, FBXO43, SPC24, ANAPC16, MEGF8, SYTL1, DNAJC21, ARL2, AFG2A, SFPQ, GNPTG, ZFYVE16, SAR1B, INKA2, CDK10, ARSK, PABPC4, DNAJC10, PSD4, LIMS1, SMAD5, TMEM192, NLRP12, RBBP7, FSD1, TPM1, SLCO1A2, ASB6, MRTFB, SLC47A1, IZUMO1, CYB5R3, H2BC15, NIPAL3, SLC35A3, LIN28A, PKD1, ZNF347, FGF5, TOR1AIP2, UGGT2, OR11G2, TRIM7, DSG3, MICALL1, MPST, TAT, PLEKHB2, PEX26, ODF2L, CGAS, PDE12, COA8, COPS7B, NAGK, AFMID, ACER3, RNF14, NMUR1, TRIM41, TCTN1, TRIM58, GEMIN6, TONSL, DCTN6, SLC1A6, ABCB9, ADGRV1, TLCD5, TTC7B, EMC10, BCDIN3D, SLC25A44, GGT6, G6PC3, UBOX5, ZDBF2, SCART1, HEMK1, SHE, LILRA2, C2orf68, ZBTB24, SCO1, COA7, ISG20L2, SEMA4C, UTP6, ARL6IP1, MED11, ATG14, NUPR1, IDS, UBIAD1, TRPM4, TIE1, KCNJ15, CAPZA2, CC2D1A, GK5, FAM227B, RASSF9, MAPK9, ALG14, CFAP97D1, BORCS7, NBR1, CCDC142, TMEM269, MGAT4A, GCLM, FSTL4, VKORC1L1, KATNBL1, ERCC4, GOLGA6L1, ZNF554, CCDC81, SCPEP1, SAG, TM2D3, UGGT1, ABCC9, UBAC2, FTO, ICOSLG, UBN2, ARID1A, MRO, SYNPO2L, RASGRP3, SLC29A4, APOE, RRP12, CDHR4, GRK4, WNT2B, ADGRF1, C17orf75, APOBEC3D, TMEM145, DNAL1, DPP9, KCNJ5, CIITA, ZNF114, SLC60A2, ADH7, FYTTD1, BEND7, PCDH9, ZKSCAN3, HCAR1, NLRC3, ZNF200, CLDN16, XNDC1N, ESYT2, NDUFV3, ZNG1A, STAT2, NFKBIB, PTAFR, RCN2, DPH1, PCNX4, GLB1L2, OGDH, SHPRH, ASPSCR1, AKAP5, PTCD2, MLX, CACUL1, C5AR2, PCDHGA6, ZNF382, TYW5, ADGRG2, FCF1, ZNF26, ELAPOR1, PCDHGA8, REL, NR1I3, GSDMA, PNPO, SLC11A1, MED28, SLC31A1, DENND2A, KPNA6, SPATS2, PLEKHH3, SLC12A6, TPGS1, PLCXD1, SENP6, SPON2, MID1IP1, ARMC10, LRRC34, SP140L, GTF2IRD1, CDYL, MRPL4, CD180

Column: 13075_2022_2825_MOESM13_ESM.xlsx-Table_S7-Unnamed_2
Caption: and “trans” analyses are shown in Additional file 12: Table S8 and Additional file **13**  Additional file 13: Table S9. The predicted trans-associated genes of the SLE-dysregulated lncRNAs
Genes (1366): ZNF385D, SMG1, AAK1, ENTPD4, EVL, MDM4, PPM1K, CAPS, CEP104, ACAP2, ARMC10, MAN2B2, IL12RB1, IL17RD, GTF2H2, GNPTG, TLCD5, REPS2, GTPBP3, GFPT1, ZNF91, S1PR2, HAUS2, ARL2, RPAP2, GINM1, XIAP, VPS37B, TRPM4, UGGT2, TBXA2R, TBCCD1, MX2, HARS1, DIS3, UBIAD1, OR2G6, TCEANC2, OAZ2, TATDN1, NABP1, SSR3, ASPA, C15orf40, NAALADL2, CORIN, RIPPLY3, OR56A4, NMUR1, DBT, COX7B, CACNA1A, GMPPB, GSDMA, YME1L1, CEP126, ARPIN, MAP4K2, CA5A, TTC3, TPM1, ARSK, ADAMTS4, SPATS2L, RALBP1, DDX10, MSRB3, STK31, SLC25A45, C9orf78, UBL5, AP2A1, HERPUD1, EML6, SLC25A33, C2orf68, TRIM16, BCDIN3D, CASR, CCR4, MSL1, TXNL4A, ADH7, NOTCH4, EREG, ZC3H6, MXRA7, DPP9, SIGLEC8, ZNF283, TINCR, DGKD, CDK4, SPIRE2, ZNF490, INTU, ADGRD2, EYS, TAPBP, MPDU1, ABCB5, GCLC, SLC28A2, ASB6, MEMO1, IKZF3, PPP2R3B, CHST5, TGFBRAP1, PPHLN1, PARK7, ZSWIM4, RABEPK, ZSCAN29, TCTN2, ZNF200, C1orf174, CFAP263, HEXA, COL28A1, FERMT2, ASB3, TMEM231, CYSLTR1, AFG2A, SYNPO2, TNK2, H2AC11, TMEM213, NPEPPS, TNFAIP8, COX5B, FBXL2, ZNF260, ANKRD30B, USP8, TMED4, PROCR, PGBD4, CYB5R4, FEZ1, WBP2, ANKLE2, PPIP5K2, RUNDC1, BCL2L15, TRAPPC5, PMPCA, FBXW4, GOLGA6L1, TIAL1, DNAJC5B, CLSPN, MAS1, FAM161A, DCBLD1, UBR4, PRR13, AP1S3, WDR97, NAA25, H6PD, UBN2, LIN28A, DPH1, DSEL, MRTFB, KANK2, UTP11, THAP5, SOD2, ZNF124, RABGAP1L, FGF22, NOPCHAP1, SP140L, SHISA9, SCO1, DDX18, ZNF556, MS4A2, ODF2L, PCSK7, TBC1D24, ZSWIM1, DCTN5, OR2A5, TMT1A, IZUMO1, CLIP1, ANKRD9, SSBP2, ACTN1, NTAN1, PPARGC1B, MGAT4A, MIPOL1, DIS3L, POLR2J3, GARIN1A, HAT1, RAD51D, ASB11, PIN1, MKNK1, DNAJC14, ABL2, SLC35D4, ZNF669, SRD5A3, THOC2, PTK2, SIDT2, HAP1, CYB561A3, POMGNT1, TOR1AIP2, PCLAF, RASSF9, SRD5A1, TRIM65, CTSC, SLC25A44, PAK4, ABI2, CLN6, PCDHB11, ZNG1E, SH2D3A, ANKRD12, SYTL1, MAGT1, LUC7L, SPIN3, HIVEP1, FRMPD1, MOGAT3, CDYL, FGF13, INKA2, SKP1, WDR83OS, NRDE2, SDCCAG8, STK11, SEMA4C, NNT, ECHDC2, FBXO45, SCLY, FAAP20, TLR10, RGMA, CCL5, MLX, ZNF526, OR5H14, NHLRC2, SSR1, SAR1B, BCL7A, NKAPD1, COA8, GPR137C, TYW5, PDE7B, DCTN6, ACSL6, ZNF207, SLC43A2, LRRC58, WBP2NL, RPS27L, AP5B1, CCDC122, OR2T33, ZNF850, TRIM7, NDUFV3, PDE6A, SLC16A10, LMNTD1, SFPQ, ACTR3B, PDE4C, UTP6, ZNF382, EBF2, ARHGAP26, FTO, PCDH11Y, ITPK1, LIG3, WDR12, USP54, ORC4, SGSM1, LIMD1, SAR1A, RBM28, CFAP97D1, ZNF835, NCBP3, LRRIQ1, SNX29, ACBD7, CLEC16A, DBP, GMPS, ZNF347, PSMD9, WHAMM, CNOT4, ABR, PTCD2, GSTM3, ARSD, ELMOD3, FBXO48, DPPA4, FADS1, IRF1, C6orf132, CORO2A, TAT, PPIL6, WNK4, ACSF3, SEC22C, GREB1, ATP1B4, ETFB, PRLHR, TSPAN10, SENP6, NATD1, MEFV, EIF4E, DDHD2, GATAD1, CDHR4, DESI1, ADPRHL1, LILRB3, ZNF708, FOCAD, IFT38, NBR1, COX18, GLTP, PSME3, CTCFL, MAP3K9, PTPN2, DPF2, CASP8, TMEM120B, TEX2, IQCE, EHMT1, PTPRF, HM13, TIPE1, DNAJC7, SLC35F1, NEU1, WDR59, PLAC8, NEO1, CCBE1, RNF215, TPGS1, MAGED1, SLC12A8, BTBD19, PLEKHG2, STARD7, ARPIN-AP3S2, IFNLR1, ZDBF2, CTRC, SVOP, CNDP2, ZC3H11D, CCDC180, SLC35G2, LYRM4, PPARD, PARVB, BCO2, PNMA8C, UEVLD, SCN1B, SLC3A1, PINLYP, ZNFX1, CACUL1, ESYT2, SCUBE1, DISP2, PCDH11X, GK5, LPP, ATP10B, SULT2A1, CLPP, NAPB, APOBEC3D, NAV1, SLC22A5, HSPA4L, SERF1A, RPL26, FOXK1, DIABLO, ZNF431, GNE, WDR72, C12orf60, SLC35E1, RBSN, ZFYVE26, OR10H5, OGDH, APLP2, ARPP19, TBC1D15, GCLM, STEAP4, BAZ2B, ZNF813, UBOX5, GLB1L2, CFLAR, MRNIP, KATNBL1, SHPK, CEP112, OTUD3, CFI, CCDC30, NT5DC3, MAP3K20, ABCC9, DNAL1, ZFP82, MAPKAPK5, ZFYVE16, CHST6, LMOD3, SUGP2, RUNX1, CHST12, PDP2, WDR55, ZNF483, SUMO2, NTRK3, ZNF814, EMC4, ZNF8, ADGRG2, UQCC3, MTFMT, FAM221A, RPS6KA3, ZNF543, PLEKHM3, PIGT, KNTC1, FBXO11, XPNPEP3, DDX25, RAB40B, PGF, IFT20, GNAI3, AKT2, DENND4A, KPNA6, ZNF791, KCNJ11, ATP1A3, FLT3LG, ERBB2, GNGT1, FBXO27, GBP4, SDHC, ME2, SAG, VSTM4, HAGH, CD109, WDFY2, GRK3, DHX30, SEC23A, YIPF6, OR1I1, SYNE2, SLC16A4, SAMHD1, CHRNB1, IGFBP2, BEND7, NME6, MAP2K2, KLHL24, RBMS3, LSM8, ARL6IP1, SLC14A2, ZBTB25, WDPCP, DPH6, INPP4B, LY6G5C, LARGE1, G6PC3, MED11, CAMKK1, UBE2G2, SHFL, RNF220, OR10K1, LRRC57, ZSCAN22, AMER2, MPST, PPIB, FBLIM1, BIRC5, MARVELD3, SLC60A2, CDK10, CYBC1, PRKN, METTL2B, MED28, PLEKHH3, GTF2IRD2, RBMS2, NMT2, CFAP54, KIN, NOL9, CNTNAP3B, B3GALT1, DSG2, IHO1, PCDH9, RHEX, SLC12A6, ALG14, SHE, PSMB2, SPATS2, FBXL20, MGST1, CCNDBP1, TTLL9, TRIM58, GIGYF2, PNPO, TYRO3, RAB27A, MED22, CC2D1A, CPT1A, SLC29A4, ABCC10, GGA2, LRRC27, LAIR1, MORN3, ACER3, SULT1B1, USP49, ABHD18, PSD4, RIMS1, KLHL33, RASGRP3, NACA, WDR3, ZNF844, POU6F2, PDE4DIP, SERPINE2, ZNF587, OR10A2, PNPT1, LTBR, KPNA5, TCTN1, DMWD, RAPGEF6, TMEM130, MICOS13, DRAXIN, MGAT4C, FERRY3, DGKB, GALNT15, RGS9, HINFP, CCDC142, AP3S2, MEGF8, CARD8, HPCAL1, HYCC2, VKORC1L1, P2RX4, SMAGP, PIGX, ERP29, TTPAL, YIPF4, TOX4, ZKSCAN1, METTL21A, ITGB3BP, LRWD1, EPN1, DHODH, DTX3L, SHPRH, PIGS, CHP1, RAB4B, MOCS3, SCRN3, RRP12, KIF1B, SEMA6B, TSNAX, MTFR1L, MZT2A, CGAS, SULT1A1, ARHGEF12, IYD, TSPAN31, PIK3IP1, TMEM45A, PLLP, DGKH, ZC3H14, TRMT9B, FUT1, LRG1, ANXA11, FCF1, FRK, TRAPPC2, DR1, NPHS1, COLEC12, PRKAR2A, NANOG, TM2D1, SLC1A6, CHAF1B, TAOK1, TNFRSF10B, FBXO22, SNX19, ATP5F1A, ZZEF1, CTSB, RWDD1, ATG14, CRX, ZNF445, ZNG1A, INAVA, CFAP68, DOCK7, SLC11A1, ZMAT3, MORC4, L3MBTL1, ICOSLG, PSMC6, RRP7A, CD226, SBNO1, PRKD3, PIDD1, NWD1, PRR19, SS18, OR1A1, EIF3L, LRRC49, PPM1F, EXPH5, FAM114A1, KDM2A, TM2D3, CDC14B, ASPSCR1, RNF14, SPTB, CBX5, SLC35E3, SMYD4, ZC3H7B, MRO, NSUN3, GNA11, TTC7B, PARD6G, NUP42, TRIP11, XKR4, LY6G5B, COPS7B, STMP1, PABPC4, TMEM41B, ADAR, PPIL3, GMEB1, PATJ, OTUB1, GFOD2, DNAJC24, HOOK3, CCDC81, TMEM127, NFATC2IP, IFT54, GTF2A2, ZNF829, SLC26A4, GFOD1, HELB, TBC1D5, NMNAT1, PDE12, KANSL3, PCYOX1, NLRP12, NDUFS1, ATM, ELAVL1, BORCS7, CLCN2, PHLDB1, HES2, TBCK, STAC2, ZNF426, MRPS5, UVRAG, LRRC34, TSLIG3C, PPP1R2, TIMM10B, IDS, OPHN1, MANSC1, PLEKHB2, ZMAT5, LYZ, MTMR9, PRSS27, PTAFR, COMMD4, PDE8B, CFAP74, NFKBIB, EXOSC2, ICA1L, MSI2, KLC1, LRRC74B, P3H1, RFT1, QPCTL, NOA1, TM7SF3, CA6, C1orf210, SEC14L1, SYCP1, EHD2, ARID1A, NUP93, APOBEC3A, FCRL2, INPP5B, MRPL3, GOLGA6L22, PCDHGA5, CAMK1D, WDR31, SERF1B, PCDHA4, NEK9, ZNF554, GALNT4, GFM1, CCDC125, IQCN, BLOC1S6, USP14, ZC3H8, F2R, SERAC1, CEP41, FEM1A, DNAJC21, RAD9A, OR7C1, PHC3, LIX1L, CAPZA2, KAT7, ZNF793, SCART1, SLC25A16, FHIT, STK4, GNL2, CHFR, NUPR1, PGAP1, SERPINB9, PLCXD1, UBR5, SLC31A1, SELENOW, SLC33A1, BCL2L14, USP22, ATP9B, DFFA, POLR2F, ST3GAL2, CEBPZOS, DNAAF10, INTS6, ZBTB8B, OR2L2, SSU72, NEGR1, PKD1, SLC27A5, SLC30A8, UGGT1, UBE4B, IFT56, SCPEP1, FAM110D, SNUPN, MIGA1, SHROOM1, MAPK9, N4BP2L2, TNS1, RAB3B, CCR6, ORAI2, SMAD2, CHEK2, FRYL, RPL14, KLRD1, AP1M1, SBF2, PLEKHH2, TADA2B, UBXN2A, DENND2A, DNM2, SPAG7, SLC35A3, DAB2, POU5F1, TRPV1, MRPS18C, ZKSCAN3, CLDN16, WASHC4, TMEM168, PRPF3, SEC11A, C2CD3, NAIF1, AARD, RBM43, CD82, GALNT13, RICTOR, GRK4, EMC3, TMEM106A, BMPR1A, ZBTB37, FADS6, SAMD8, MTG2, PRXL2A, PLPP2, GINS4, KCNK6, MPP4, GABRD, CIITA, TRAPPC4, SLC47A1, INSYN1, RNFT2, DUOX2, FAM241A, SUCLG1, LBHD1, HAMP, MTPAP, SLC9A4, AGO3, AFMID, SCNM1, ING1, DSG3, CLTA, FGF5, CHRM3, MARK3, CWC25, VRK3, STK10, ZNF493, RO60, NAGK, AP5S1, ATG2A, FBXO43, ATF6, WDR45, NFASC, ALDH2, MTO1, FOSB, TCF23, ISY1, KCNE4, DCTN4, ZBTB24, IQANK1, TRIM22, GPN2, MAGIX, MPV17L, SPRED1, TUFT1, SFT2D2, PHACTR4, NXN, WDR62, OR6C75, TSPAN14, SOCS7, GOLGA6L6, ANKRD62, C5AR2, ZNF765, LETMD1, SLC50A1, ADGRV1, MNT, NOX5, STEAP2, NRXN3, RND1, PDXK, TMED3, SPPL2A, PCNX4, GPSM2, TOGARAM2, ELAPOR1, XKR9, SFI1, EMC10, ZNF101, CNKSR3, MAVS, RNF115, CINP, TRPM7, NLRC3, COQ4, TAF8, NUP62, MLXIPL, PEX13, AK9, ZNF568, GEMIN6, KCTD20, GPALPP1, LRRN4CL, H2BC26, PIGR, C17orf75, SHOX, NR5A2, MTCL2, NUDT19, LILRA2, ARHGEF4, PAAF1, MID1IP1, PIK3C2A, ZPR1, ESCO2, FUT8, SMU1, GTPBP4, STX16, OR2AT4, RPS7, FAM53C, ZMYM2, ADGRF1, LRRC28, METTL22, PCSK2, RAB21, ERCC4, IREB2, NETO2, RPS20, ZNF70, NR1I3, SLC25A3, SYTL2, ZNF26, FRMD4B, MRPS21, NTPCR, APBA2, TTC19, NUP43, RDH5, TRIM72, MICALL1, ZDHHC24, PRXL2C, PAPOLA, PIF1, LAMA1, CYB5R3, FBXL18, OR7A17, HEMK1, LPIN1, MRPS33, SQSTM1, IFT22, DNAJC10, YES1, DNTTIP2, CIART, DDX19A, LRAT, TRUB2, JKAMP, AKAP5, IGSF1, TMEM192, GAK, MOCOS, RBM23, AKR1B1, CCDC192, GGNBP2, PRR3, VWA5B1, ATCAY, COA7, ARPC5, SMIM14, SGTB, OR10G4, COX6B2, SYN3, PHYHD1, BROX, TMEM269, FN1, QTMAN, ATP6V0A2, SLC4A8, GABRG2, BRD7, DZANK1, WDR41, ABCF1, ZBTB8A, ZNF713, HTN1, SLC35F5, HAUS3, NIBAN3, ZNF566, SPC25, GPR157, MLKL, TRIM24, TERF2, TBC1D32, TRIM73, POGLUT3, C4orf36, CYB5A, CEP68, HCAR1, CNTNAP3, FHL2, LIMS1, GTF2IRD1, RASL10B, RPL7L1, FAM227B, REL, MDM2, NOP53, ATP8B3, NPLOC4, FAM131A, SNAP29, ATP6V1D, UBAC2, ST3GAL1, NSRP1, SLC30A2, PDIA5, ADCY6, MIEF2, RNF207, MFN1, SPC24, CMC2, HSBP1, TGOLN2, L2HGDH, CCDC157, EIF1AD, GPR82, L1TD1, MCF2L2, SUDS3, ENAH, EML1, ATF6B, TIE1, CA5B, DAGLB, CNTLN, ZNF766, PEX26, STEEP1, FSTL4, ATXN3, TMEM181, CDT1, FYTTD1, MROH1, GDPGP1, ZNF660, NIPAL3, OLFML2A, CLCC1, RILPL2, COL8A1, IRS2, INMT, GGPS1, TMEM145, UGT8, OR10H1, MTAP, H2BC15, TTF2, HERC4, GGT5, C17orf113, ZNF114, LRPAP1, OSGEP, ELMO1, ELMOD1, SMIM12, OPRD1, AARSD1, SYNRG, CACNB2, UNC13C, SLC7A14, SLCO1A2, KANTR, PLEKHA5, SMG9, AKR1A1, U2AF1L4, ULK4, ITPRIPL2, FZD3, STAT2, PCDHGA6, COG8, VPS53, NF1, WFDC1, WTIP, EIF4A3, NIT2, DTD2, ZNHIT1, SMAD5, OR11G2, OR6Y1, ITGB8, SYAP1, CD180, CLN5, TCAF2, SPG11, CHCHD5, SPNS1, NR4A1, APOE, PLK3, CDH8, CYB5R5, RNF41, COQ6, EIF3G, RHOF, RPS6KA5, KREMEN1, ISG20L2, POC1B-GALNT4, CCDC32, FITM2, CDH7, SLC12A9, SH3TC2, ZNF558, RFFL, TTL, FRRS1, TNFRSF9, SEMA3E, GABPB2, PPM1B, TMEM212, GSG1, SNX5, TBC1D20, CEP135, PCDHGA8, PHAX, LRCH4, PKD2L2, ZNF724, KIAA1614, TANGO2, GGT6, RASGEF1B, ZNF562, PRRT3, TMEM41A, NEDD8, DDX6, LDLR, NCAPH2, PEX5L, PSPH, KCNG4, KCNJ15, OR14J1, GLIPR1L2, FAM47E, SMIM8, RBBP7, PHETA1, ARHGAP25, HFE, RAB5B, ZNF430, KYNU, OR4D9, SPON2, FOXO3, ABCB9, RPAIN, AK3, TNFRSF13C, TMEM138, FARP1, TMEM106B, ARSG, PTPN11, TMEM167B, RRP1, CCT6B, TRAF3IP2, MRPL4, TMEM266, SIN3B, ZNF605, GATD1, MLXIP, PARP15, POLR1G, ENTREP3, ANKS3, OR8D4, WDR13, APOL1, MSH5, DHRS7B, PIGN, CDKL5, NCKAP5L, PITPNM1, SYNPO2L, TCF25, FSD1, RCN2, PIK3R3, WNT2B, PAPLN, ZYG11A, ANAPC16, TONSL, FAM124B, DACT3, TDRD12, LYRM7, PPARA, PLEKHA1, FNDC3B, ABCA9, METTL17, TRIM41, SIK2, ANKRD16, SCD5, DDX27, ING5, VENTX, CACNB4, RUBCN, PDHB, KCNJ5, SV2B, PLXNA3, MRPL44

Column: 13075_2022_2825_MOESM12_ESM.xlsx-Table_S6-Unnamed_1; 13075_2022_2825_MOESM12_ESM.xlsx-Table_S6-Unnamed_2
Caption: The “cis” and “trans” analyses are shown in Additional file **12**  Additional file 12: Table S8. The predicted cis-associated genes of the SLE-dysregulated lncRNAs
Genes (32): VEGFA, TMEM167B, TPM4, P2RY1, ITFG2, WDR81, POMP, DNAAF9, LAPTM5, FOSB, ZBTB16, SOCS6, SOWAHB, CIMAP1A, KALRN, YWHAE, VCL, WAC, MBNL1, CARMIL1, SERPINE1, H2AC17, OAZ2, TIMP3, ABHD17A, FN1, SCAMP1, CHST11, ENTREP3, ETS2, CNR1, AMZ2

Column: 13075_2022_2825_MOESM5_ESM.xlsx-Table_S5-Table_S5_SLE_dysregulated_mRNAs
Caption: We also identified 130 dysregulated mRNAs (Fig. 1a, c; Additional file **5**)  Additional file 5: Table S5. SLE dysregulated mRNAs
Genes (129): SIK1, RRAD, ISLR, PTX3, FOXS1, SERPINE2, RASD1, KRT14, MUC16, AMIGO1, OAS3, GAS1, PLAUR, PCSK6, EXTL3, OAS2, GREB1, CRLF1, COL12A1, ZFP36, HLA-DPA1, LOX, COL17A1, HK2, IFI44L, CILP, LAMB4, THBS1, PROK1, RBP4, SLC39A14, SCARA5, PRDM1, KISS1, ABI3BP, SLAMF8, GPIHBP1, SH3BP5, CDSN, IL33R, ANGPT2, CST6, SLC1A3, TIPARP, CCN1, MAOB, GGT5, SFRP1, APOLD1, EGR1, SLC12A8, EGLN3, CXCL8, RAMP1, KLF9, SCUBE1, CHST2, TMEM132C, RBP1, DEPTOR, FPR3, PTGER2, WNT4, HOXC5, NR4A1, RSAD2, IP6K3, F2R, C12orf75, FKBP5, FOSB, MMP19, DUSP1, LOC102724428, PER1, CITED2, ADRB3, ZBTB16, CD68, SPSB1, GPRC5A, FOS, MX1, IL1R2, APOD, SERPINE1, LAMA3, SLPI, PRR15, IGFBP1, CD83, VEGFA, ISG15, B3GNT7, ITGB6, RGS1, SERPING1, CCN2, TIMP3, RPS15, BIRC7, JUN, RXFP1, BTNL9, KLF15, DDIT4, USP18, TMEM45A, FSTL3, BMP2, KLF6, CAPG, ANKRD1, PLAC8, BIVM-ERCC5, WNT9A, CPS1, PTGS2, BCL2A1, INHBB, FN1, TRIM14, FOXO1, KRT24, DKK1, PFKP, OAS1, IFI27, IFIT1

Column: 13075_2022_2825_MOESM5_ESM.xlsx-Table_S5-Unnamed_1
Caption: We also identified 130 dysregulated mRNAs (Fig. 1a, c; Additional file **5**)  Additional file 5: Table S5. SLE dysregulated mRNAs
Genes (128): CILP, INHBB, CPS1, WNT9A, MX1, HLA-DPA1, EGR1, PER1, MAOB, RASD1, ANGPT2, KLF15, RBP1, SPSB1, SFRP1, ITGB6, PTX3, ISG15, SLAMF8, SLPI, PLAUR, ABI3BP, IL33R, APOLD1, PRR15, KISS1, LAMA3, ZBTB16, TMEM132C, PRDM1, BIRC7, HOXC5, SLC39A14, RPS15, WNT4, IP6K3, PLAC8, VEGFA, ANKRD1, RBP4, CD68, SLC12A8, SLC1A3, FKBP5, COL12A1, BMP2, LOX, IFI27, CD83, PFKP, PTGER2, DDIT4, RXFP1, SCARA5, PTGS2, ISLR, ADRB3, PCSK6, COL17A1, BCL2A1, ZFP36, JUN, OAS3, SERPING1, IFI44L, EGLN3, KLF6, LAMB4, NR4A1, SERPINE1, BTNL9, FOXO1, EXTL3, TIMP3, CAPG, C12orf75, IGFBP1, USP18, MUC16, FPR3, PROK1, THBS1, SIK1, RRAD, CHST2, SERPINE2, GAS1, AMIGO1, CXCL8, FSTL3, GPRC5A, APOD, FOXS1, GREB1, CDSN, RAMP1, BIVM-ERCC5, TRIM14, GPIHBP1, HK2, DEPTOR, IL1R2, KRT14, TIPARP, FOS, FN1, DUSP1, RGS1, OAS2, SCUBE1, RSAD2, GGT5, KRT24, CCN2, MMP19, FOSB, CST6, B3GNT7, CRLF1, TMEM45A, CITED2, CCN1, IFIT1, OAS1, DKK1, KLF9, SH3BP5, F2R
